Paper: PMC11021027
Gene lists read by software from the paper's tables and supplementary files (Rummagene). Names were converted to human gene symbols, whatever the organism studied; row order is not kept.

Column: jkad265.nxml-Table_1-Human_ortholog
Genes (18): HS6ST1 PGAP1 SF3B3 NDST2 CEP290 WNT10B ADSL FRYL GTF2A1 C19orf47 HECA GRXCR1 VLDLR ZDHHC24 NLK NEO1 DPEP3 HLF

Column: jkad265.nxml-Table_2-FBgn
Genes (13): SLC2A6 CPA6 CD109 ELOVL7 POC1A TRHDE FIBCD1 SLC6A5 DHRS11 CBFA2T3 LYZ FAR2 EXOG

Column: jkad265.nxml-Table_3-FBgn
Genes (5): LYZ POC1A GNMT DHRS11 FIBCD1
